Source: Rummagene, which extracts columns of genes from supplementary tables. Genes are given as human symbols even where the study used another organism, and not in the table's order.

Genes (19): FAU, HTR1E, PSMD1, RPS13, RPS15, RPS16, RPS17, RPS18, RPS19, RPS20, RPS21, RPS23, RPS24, RPS25, RPS26, RPS27, RPS28, RPS29, RPS5
Column: 12966_2025_1718_MOESM1_ESM.docx-4-

Paper: PMC11900387
